Paper: PMC9738549
Gene lists read by software from the paper's tables and supplementary files (Rummagene). Names were converted to human gene symbols, whatever the organism studied; row order is not kept.

Column: ijms-23-15008.nxml--Genes_Alleles
Genes (6): AKAP12, LTA, OR8D2, GLRA2, LDLR, SERPINE1
